Paper: PMC11327740
Gene lists read by software from the paper's tables and supplementary files (Rummagene). Names were converted to human gene symbols, whatever the organism studied; row order is not kept.

Column: CMM-24-906.nxml-Table_2-Gene
Genes (6): ACAN, COL1A2, GAPDH, SMAD2, SMAD3, SMAD4
